Source: Rummagene, which extracts columns of genes from supplementary tables. Genes are given as human symbols even where the study used another organism, and not in the table's order.

Genes (5): GAL, HCRT, NPY, SST, TAC1
Column: 13148_2018_485_MOESM11_ESM.docx-0-Gene
Caption: = 0.005 and GAL methylation (P = 0.031) in laryngeal cancer patients (Additional file **11**)  Table S3. Distribution of methylation status by recurrence events in TCGA cohort. (DOCX 17 kb)

Genes (6): GAL, HCRT, MITF, NPY, SST, TAC1
Column: 13148_2018_Article_485.nxml--Gene
Caption: smoking status, alcohol consumption, and clinical stage. In patients whose TAC1 promoter was methylated (146/**2**)  Methylation status of individual genes and associations with disease-free survival using Cox proportional hazards model in 230 patientsPositive (N = 91)SSTNoTAC1HCRTNPYGALMI0–2

Paper: PMC5896056
